Gene lists read by software from the paper's tables and supplementary files (Rummagene). Names were converted to human gene symbols, whatever the organism studied; row order is not kept.

Genes (12): ESAM S1PR1 ATP5PO GATA6 FOXF1 LHFPL3 TBX2 PPP1R14B SBK1 FEZF1 LMCD1 EGFL7
Column: oncotarget-08-81538.nxml--Anti-Sense_Gene
Caption: LUAD samples as performed by TANRIC (55 LUAD tumors and matched normals, with another 24**3**)  Differentially expressed anti-sense lncRNAsS1PR1LINC00882LMCD1LHFPL3FEZF1EGFL7PPP1R14BESAMSBK1FOXF1TBX2COLEC2GATA6LINC01270ATP5O

Paper: PMC5655308
